Paper: PMC9528698 (part 42 of 51)
Source: Rummagene, which extracts columns of genes from supplementary tables. Genes are given as human symbols even where the study used another organism, and not in the table's order.

Column: NIHMS1835045-supplement-Supp_table_12_12.xlsx-control_PKP2-Gene
Genes (246): A4GALT, ABCF3, ABR, ACADVL, ACBD3, ACTG1, ADAM12, ADAM23, ADAMTS7, ADGRE5, ADH1B, AKAP9, ALPK2, ALS2CL, AOPEP, AQP4, AQP7, ARFGAP2, ARHGAP23, ASAP3, ASB10, ASB18, ATG4D, ATP2B4, ATP5IF1, B4GALNT3, BCL11A, BDNF, BZW2, C16orf86, C19orf12, C19orf25, C1R, C1orf35, C6orf120, CANX, CAP2, CARM1, CCDC12, CCDC9B, CDC37, CDCA7L, CFD, CHPF, CHRM2, CIAO1, CKM, CLIC5, CMYA5, CNPY4, COL4A2, COL6A2, COQ7, COQ8A, CRIP2, CWF19L2, CYC1, DAB2IP, DAPK3, DGKD, DIP2A, DIPK1A, DISC1, DNAJC17, DPF3, DYNC1H1, E4F1, EHD4, EIF4A2, EML1, EMP2, ENO3, ESRRA, ETV6, EXOC7, FAM50A, FGF12, FHL2, FHL3, FKBP2, FNBP4, FUCA2, FYCO1, G0S2, GABBR1, GATA4, GDI2, GEM, GPR22, GPT, GRAMD1B, GRAMD4, GRIP2, GRK5, GRXCR2, GYPC, H2BC21, HACL2, HAND2, HGSNAT, HIGD1B, HIVEP3, HMGN3, HOOK2, HRH2, HSPB7, ICA1, IDH2, IFNGR1, INPPL1, IRF2, IRX3, ITGA3, JMJD6, KIF22, KIFC3, KLHDC8B, LAMA5, LDHA, LHFPL6, LIMS1, LMNA, LMOD3, LRP1, LRP4, LRRC14B, LRRFIP1, LRRTM4, MAN1C1, MAP3K14, MAPKAPK3, MAST2, MCRS1, MCTP2, MEIS1, MPHOSPH8, MRAS, MTA1, MTCH1, MYADM, MYBPC3, MYH7B, MYL6, MYL9, MYOCD, NAPA, NAV1, NDUFS2, NDUFV1, NES, NGLY1, NIN, NKX2-5, NMT1, NRP1, OPLAH, OSBPL2, OTUB1, PACSIN3, PATJ, PATZ1, PBX1, PDE1C, PDHB, PFKM, PGM1, PHACTR3, PHF1, PITPNM2, PLA2G2A, PLCG2, PLPP7, PNISR, POLD2, PPARGC1B, PPP1R11, PPP1R13L, PPP1R16A, PPP1R1C, PPP2R5C, PRDM16, PRKACA, PRPF8, PSMA7, PSMC1, PSMC3, PTMA, PYGB, RAD23A, RBFOX1, RBFOX2, RBPMS2, RCAN1, RCSD1, RGS3, RHOQ, RHOT2, RNF122, RNF40, RRAD, RSBN1L, RSU1, SAT1, SCPEP1, SCUBE3, SDK1, SELENOS, SLC27A6, SLC29A1, SLC36A1, SLC4A3, SMYD1, SPHKAP, SQSTM1, SREBF1, SRL, SRRM2, SRSF10, SRSF2, SUN1, SYNM, TAF8, TBX20, TCEA3, TCF25, TESC, TEX2, TINAGL1, TKT, TMEM38A, TMEM65, TNFRSF12A, TNFRSF19, TNNT2, TOGARAM2, TOMM40L, TPM2, TRABD, TRIP10, TRPC4, TSPEAR, TTYH2, VCP, VIPR2, WDR77, ZFTRAF1

Column: NIHMS1835045-supplement-Supp_table_12_12.xlsx-control_PVneg-Gene
Genes (52): ANKRD13A, ATF4, CES2, COL6A2, COX5B, COX7C, CRIP2, CYC1, DCTN2, EHD4, EIF4E2, ERCC1, GDPD1, GPR22, GRXCR2, HSF4, HSPB7, HSPB8, HTR4, IDH2, LDHA, LRRC14B, MBOAT1, MCRIP2, MTA1, MTCH1, MYL6, NDUFV1, NIPSNAP3B, NMD3, NSFL1C, NT5C, PPP1R17, PRELID2, PZP, RAD23A, RHOT2, SAT1, SCPEP1, SELENBP1, SH3RF2, SPSB3, SPTLC3, STX10, TBX20, TESC, TOGARAM2, TPM2, TRIP10, TRMT2A, XRCC6, ZFTRAF1

Column: NIHMS1835045-supplement-Supp_table_12_12.xlsx-control_RBM20-Gene
Genes (109): ACAT1, ADAM23, ADAMTS15, ADH1B, AQP7, ASB10, B3GALT2, B4GALNT3, CEP85L, CHL1, CHST9, CNTNAP3, COL25A1, COL6A1, COL6A2, CORIN, COX5B, CPS1, CRACR2B, CUL4A, EFEMP1, ESRRA, FAM219B, FGF12, FHIP1A, FHL2, FSD2, G0S2, GALNTL6, GCNT2, GJA1, GNAI3, GPC6, GRXCR2, H1-0, HEATR5B, HEY2, HINT2, HRH2, HSPB7, IDH1, IDH2, IFRD2, IL1RAPL1, KIFC3, KLHL32, LHFPL6, LPCAT4, LRATD1, LRRC14B, LRRTM4, LSAMP, MAP3K14, MARCHF11, MRPL14, MTA1, MTUS2, MYL6, MYOCD, NDUFV1, NKX2-5, NRP1, PCOLCE, PDE1C, PDE4B, PDE7B, PHACTR3, PIR, PLA2G2A, PLN, PPP1R12B, PPP1R13L, PPP1R1C, PPP1R3C, PRELID2, RALYL, RBFOX1, RNF207, RPL3L, RSU1, SACK1B, SAMD5, SCN1A, SCPEP1, SH3KBP1, SH3RF2, SLC25A6, SLC29A1, SLC36A2, SLC4A3, SLC8A1, SMDT1, SOX5, SPHKAP, SRSF2, STRIP2, STXBP6, TBX20, TKT, TLL2, TMEM38A, TMEM65, TOM1, TRABD, TRPC4, TRPM7, TSPEAR, UBAP1, VIPR2

Column: NIHMS1835045-supplement-Supp_table_12_12.xlsx-control_TTN-Gene
Genes (305): ABLIM2, ACACA, ACSS2, ACTG1, ADAM23, ADAMTS15, ADAMTS7, ADH1B, ADRB1, ADRM1, AKAP9, AKR1A1, ALS2CL, ANKRD18A, APOBEC2, APOD, APOE, AQP7, ARHGAP22, ASAP3, ASB10, ATP5IF1, ATP5MC1, ATP5ME, AUP1, B3GALT2, B4GALNT3, BCL11A, BHLHE40, BLVRB, BMP7, C14orf180, C1QB, C1R, C2orf68, C3, CACNB2, CCBE1, CCDC179, CCDC69, CCDC9B, CCL2, CDC37, CDCA7L, CDON, CEP85L, CFD, CHDH, CLIC5, CNPPD1, CNTN5, CNTNAP3, COL15A1, COL1A1, COL25A1, COL6A2, CORIN, CPS1, CRACR2B, CREB3, CREB3L1, CRIP2, CRLF1, DBNL, DCN, DDIT3, DIPK1A, DISC1, DNAH11, DNAJB1, DOP1B, EDA, EFEMP1, EHD4, ELF3, EMILIN1, ENO3, ENOX1, EPB41, EPHB1, ESRRA, ETV6, EVA1A, EXPH5, FABP4, FAM43A, FAM50A, FBLN2, FBXW8, FGF12, FHL3, FN3K, FNBP4, FOS, FSD2, FUCA2, FYCO1, G0S2, GALNTL6, GAS2, GDPD1, GEM, GFPT2, GJA1, GMEB1, GNG7, GPR22, GPT, GPT2, GRIK3, GRK5, GRM8, GRXCR2, GSTK1, HEATR5B, HEY2, HINT2, HMGN3, HMOX2, HOOK2, HRH2, HSPB7, HTR4, HTRA3, IDH1, IDH2, IDO1, IFI6, IFITM2, IFITM3, IFRD2, IGFBP4, IGFBP6, IL17RD, ISG15, ISOC1, ITGA3, ITPKB, ITPRID1, JAG1, JUNB, JUP, KCNS3, KIFC3, KNG1, KY, KYAT1, LDAF1, LDHA, LENG1, LHFPL6, LMAN2, LMNA, LPCAT4, LRP1, LRP4, LRRC10, LRRN1, LRRTM3, LRRTM4, LRTM1, LSAMP, LYL1, MAN1C1, MAP2K6, MAP3K14, MAP3K8, MAPKAPK3, MCRS1, MEF2C, MEGF9, MEIS1, MEIS2, MGST1, MID1IP1, MMACHC, MOG, MRPL14, MTA1, MYL6, MYO1E, MYOCD, NDC80, NDRG2, NDRG3, NDUFA13, NDUFAF8, NDUFS7, NDUFV1, NIPSNAP3B, NKX2-5, NMRAL1, NR4A1, NR4A3, NRP1, NT5C, NTM, NTMT1, NTRK3, NUDT4, PATJ, PBX1, PCOLCE, PDE1C, PDE4B, PFKM, PHACTR3, PHF1, PITPNC1, PITPNM2, PKP4, PLA2G2A, PLCB2, PLN, PLPP7, PMP22, POLM, PPARGC1B, PPP1R12B, PPP1R13L, PPP1R16A, PPP1R1C, PPP1R3C, PRELID2, PTMA, PXDN, PYGM, PZP, RAB26, RASSF3, RBFOX1, RGS3, RGS6, RHOA, RNF122, RNF220, ROBO1, RSU1, RTL8C, S100A10, S100A4, S1PR3, SAMD5, SCN1A, SCN9A, SCUBE3, SEC14L5, SELENBP1, SEMA3A, SEMA5A, SERPINF1, SH3RF2, SIAH1, SLC12A7, SLC16A7, SLC1A2, SLC25A6, SLC29A1, SLC35F1, SLC36A2, SLC38A4, SLC4A3, SLC7A5, SLIT3, SMARCD3, SMYD1, SNRPC, SPC24, SPDYE1, SPDYE2, SPHKAP, STAT3, STEAP1B, STEAP4, STRIP2, STX16, TAS1R1, TBX20, TCEA3, TEAD2, TECR, TENT5C, TESC, TKT, TLL2, TMEFF2, TMEM220, TMEM223, TMEM38A, TMEM63B, TMEM65, TOX, TPM2, TRABD, TRIP10, TRPC4, TTYH2, ULK3, UNC5B, UPF2, USP39, VIPR2, WDR62, ZNF565, ZPBP

Column: NIHMS1835045-supplement-Supp_table_45_8.xlsx-LMNA_control-Gene
Genes (26): ADGRG6, AKR1B1, ALOX15B, C17orf67, CD163, CH25H, CLEC4E, CPM, CSGALNACT1, ELMO1, FKBP5, FMN1, GALNT2, HERPUD1, INPP4B, INSR, NHSL1, PDE3B, PDK4, PKP2, SLC1A3, SRGAP2, SRGAP2B, TMEM220, ZBTB16, ZDHHC14

Column: NIHMS1835045-supplement-Supp_table_45_8.xlsx-PKP2_control-Gene
Genes (30): ADGRG6, ALDH1L2, ALOX15B, ANKRD22, CCL3, CCND3, CD163, CLEC4E, CPM, CSGALNACT1, DEPTOR, FKBP5, FMN1, HDAC9, INPP4B, INSR, LPL, MRC1, NHSL1, P2RY12, PDGFC, PDK4, PSTPIP2, SLC1A3, SORT1, SRGAP2, SRGAP2B, TCF7L1, TPD52, ZBTB16

Column: NIHMS1835045-supplement-Supp_table_45_8.xlsx-RBM20_control-Gene
Genes (14): CD163, CERS6, CHKA, CPM, CSGALNACT1, FKBP5, INPP4B, INSR, KCNMA1, MAN1A1, MPPED2, NHSL1, TENM4, ZBTB16

Column: NIHMS1835045-supplement-Supp_table_45_8.xlsx-TTN_control-Gene
Genes (36): ADGRG6, AFF3, AKR1C3, ALOX15B, CELF2, CERS6, CHKA, CHPT1, CPM, CSGALNACT1, DEPTOR, ELMO1, FKBP5, FLT3, GALNT2, HDAC9, INPP4B, INSR, LEPROTL1, MS4A4E, NHSL1, PDK4, PHLPP1, PKP2, PRKCH, PSTPIP2, RUNX2, SMAP2, SNX10, SRGAP1, SRGAP2, SRGAP2B, TCF7L1, TMEM156, TXNIP, ZBTB16

Column: NIHMS1835045-supplement-Supp_table_39.csv--cDC1_na
Genes (95): ADAM19, AIM2, ASAP1, AUTS2, BANK1, BASP1, BCL11A, BCL6, BTLA, C1orf21, C1orf54, CADM1, CAMK2D, CARD11, CBFA2T3, CCDC126, CCDC6, CCSER1, CD226, CLEC9A, CLNK, CPNE3, CPVL, CYFIP2, DAPP1, DENND1B, DENND5B, DIPK1A, DNASE1L3, DST, ENOX1, EPB41, ETV6, FAM135A, FARS2, FLT3, FNBP1, FNIP2, FUT8, GNG7, HDAC9, HIVEP2, HSH2D, ID2, IDO1, IDO2, IRF8, KCND3, LDLRAD3, LPP, LRBA, MCOLN2, NCALD, NCOA7, NEDD9, NEGR1, NLRC5, NUBPL, NUP210, PACS1, PDE7A, PIK3CB, PLCG2, PLEKHA5, PLPP1, PPM1H, PRKCB, PTK2, RAB30, RAB7B, RABGAP1L, RALGPS2, RHEX, RIPOR2, RUBCNL, SAMD12, SDK1, SETBP1, SHTN1, SIPA1L3, SLAMF7, SLC24A4, SNX3, SPPL3, SUB1, SULF2, TOX, TRERF1, VAC14, VAV3, VOPP1, WDFY4, XCR1, ZEB1, ZNF366

Column: NIHMS1835045-supplement-Supp_table_39.csv--cDC2_na
Genes (97): ALOX5, ANKS1A, ANKUB1, AOAH, ARHGAP18, ARHGAP26, ARHGAP6, ATP8B4, CD163, CD86, CELF2, CHST11, CPM, CSF1R, CTSB, DEPTOR, DOCK4, DPYD, DTNA, ELMO1, EPS8, FCGR2A, FCHO2, FGD4, FKBP5, FMN1, FOXN3, FOXO3, FRMD4A, FRMD4B, FYB1, GAB2, GNAQ, HCLS1, HERPUD1, IGSF21, IL13RA1, INSR, IRAK3, LRMDA, MAML3, MEF2C, MERTK, MRC1, MS4A4E, MS4A6A, MSR1, MTSS1, NAIP, NHSL1, OGFRL1, PDE3B, PICALM, PID1, PIP4K2A, PLXDC2, PRKAG2, PRKCE, PRKCH, PSTPIP2, QKI, RAPH1, RBM47, RBPJ, RIN2, RNF130, RNF149, RTN1, SAT1, SBF2, SESN1, SH3PXD2B, SIPA1L1, SLC11A1, SLC1A3, SLC8A1, SLCO2B1, SMAP2, SPTLC2, SRGAP1, SRGAP2, SRGAP2B, SSBP2, SSH2, STARD13, TBXAS1, TET3, TLR2, TXNIP, USP15, USP53, UTRN, VMP1, VSIG4, XYLT1, ZEB2, ZFP36L2

Column: NIHMS1835045-supplement-Supp_table_12_16.xlsx-control_LMNA-Gene
Genes (374): ABCA6, ABHD14B, ABRA, ACSS2, ACYP1, ADAM23, ADAMTS1, ADAMTS7, ADGRE5, ADH1B, ADRB1, AKAP9, ALPK2, ANXA2, AP1S2, APOBEC2, APOD, AQP7, ARFRP1, ARHGAP22, ARK2C, ART1, ASAH1, ASB10, ASB18, ATP2B4, B3GALT2, B3GAT2, B4GALNT3, BCL11A, BCL6, BDNF, BHLHE40, BLVRB, BMP7, BZW2, C1R, C2orf68, C3, C7, CA14, CADPS2, CAVIN2, CCDC85A, CCDC9B, CCL2, CCN1, CCND3, CDCA2, CDCA7L, CDH13, CDH2, CDH6, CDK6, CEP85L, CERS4, CES2, CFAP418, CFD, CHDH, CHL1, CHRDL2, CLEC2D, CLIC5, CLIC6, CNPY4, COG5, COL13A1, COL15A1, COL1A2, COL27A1, COL4A4, COL6A2, COL6A3, CORIN, CORO6, CPNE4, CRACR2B, CREB3L1, CRIP2, CXADR, CYP2E1, CYP4F12, DCN, DDX39A, DHRS7C, DIPK1A, DNAH11, DNM1, EDNRB, EFEMP1, EFHC2, EGF, EHD4, ELFN1, EMILIN1, EML1, EMP2, ENPEP, EPB41, EPHB1, EPHX1, EPOR, ETS1, ETV6, FAM124A, FAM43A, FAM81A, FBLN2, FBLN5, FBXW7, FBXW8, FER1L6, FGF10, FGF12, FGF14, FHIP1A, FHL3, FILIP1L, FLT3, FMNL2, FNBP4, FRAS1, FSD2, FUCA2, FYCO1, G0S2, GAREM1, GAS2, GEM, GJA1, GPNMB, GPR22, GPRC5B, GRAMD1A, GRB7, GRIN2A, GRIP1, GRM8, GRXCR2, GSS, H1-0, H1-2, H2BC21, HAND2, HCFC1R1, HEATR5B, HECW2, HEY2, HIVEP3, HPS4, HRH2, HSPB7, HTR4, HTRA3, IDH2, IGFBP4, IGFBP6, IL13RA1, IL17RB, IQGAP2, IRF2, ISOC1, ITGA3, ITGB6, ITPRID1, KCNIP3, KIF22, KIF26B, KLF6, KLHDC8B, KLHL32, LAMA5, LAMC2, LARP6, LDAF1, LHFPL6, LMAN1L, LNPK, LONRF3, LPAR5, LPCAT4, LRATD1, LRP1, LRP4, LRRC10, LRRC14B, LRRFIP1, LRRTM4, LRTM1, LSAMP, MAN1C1, MAP2K6, MAP3K14, MAP3K8, MAPKAPK3, MARCHF11, MBOAT1, MED7, MEF2C, MEGF9, MEIS1, MET, MGP, MGST1, MID1IP1, MLXIPL, MOG, MORF4L1, MPPED2, MTA1, MTHFD2, MYL6, MYO1E, MYO9B, MYOCD, NAV1, NAV3, NES, NFXL1, NHS, NIN, NIPAL1, NIPSNAP3B, NKAPL, NKX2-5, NR3C1, NRAP, NREP, NRP1, NTM, NTRK3, NUDT4, PDE11A, PDE1C, PDE2A, PDE4A, PDGFRB, PELI2, PEX10, PFKFB3, PFKM, PHACTR3, PHETA1, PITPNC1, PITPNM2, PKNOX2, PKP4, PLA2G2A, PLCG2, PLEKHA4, PLEKHA7, PLEKHG2, PLEKHG5, PLK2, PLN, PLPP7, PNRC2, PPARGC1B, PPP1R12B, PPP1R13L, PPP1R1A, PPP1R1C, PPP1R3B, PPP1R3C, PPP2R5C, PRDM16, PRELID2, PRKCB, PROB1, PRRC2B, PSME2, PXDN, PYGM, RAD23A, RASGRP2, RASGRP3, RASL11A, RASSF3, RBFOX1, RCAN1, RGMA, RGS3, RGS6, RHOA, RHOT1, RNF122, RNF157, ROBO1, RSU1, RTL8C, RUBCNL, SBK1, SCARA5, SCN1A, SCN9A, SCUBE3, SEC14L5, SELENBP1, SEMA3A, SERINC5, SERPINB1, SERPINF1, SERPING1, SGCB, SH3KBP1, SH3RF2, SHISA8, SHTN1, SIPA1L2, SLC12A7, SLC1A2, SLC24A3, SLC27A6, SLC29A1, SLC35F1, SLC35F3, SLC36A1, SLC4A3, SLC8A1, SMCO1, SMTNL2, SMYD1, SNRPD2, SOCS3, SORBS2, SPHKAP, SSBP2, ST8SIA1, STAB1, STAT3, STEAP1B, STEAP2, STRIP2, STXBP6, SYNM, SYP, TAS1R1, TBX20, TCEA3, TCEAL1, TCEAL9, TCF4, TECRL, TESC, TIMP1, TLL2, TLN2, TMEM176B, TMEM220, TMEM65, TMEM87B, TNFAIP8, TNIK, TPM2, TRAM2, TRIM47, TRIP10, TRIQK, TRPC4, TSPEAR, TTYH2, TUSC3, UNC5B, USP26, USP39, VAT1L, VIPR2, VPS35, VSIR, WDR62, XIRP2, ZFAND2B, ZMAT4

Column: NIHMS1835045-supplement-Supp_table_12_16.xlsx-control_PKP2-Gene
Genes (94): A4GALT, ADAM23, ADAMTS7, ADGRE5, ALPK2, ARHGAP22, ARHGEF2, ART1, ATP2B4, BDNF, BMP7, BZW2, CAP2, CDH6, CEP85L, CHL1, COL27A1, COL4A2, CORO6, CRIP2, EFEMP1, EHD4, ETV6, FBN2, FPGS, FPGT-TNNI3K, G0S2, GEM, GGT7, GPC5, GRIN2A, GRIP2, GRK5, GRXCR2, GSS, HAND2, HEATR5B, HGSNAT, HRH2, ICA1, IDH2, ISOC1, KIF26B, LBH, LIMS2, LPCAT4, LRP1, LRP4, LRRC14B, MAN1C1, MARCHF11, MID1IP1, MPPED2, MTA1, MYL6, MYL9, MYO1E, MYOCD, NHS, P3H1, PARP1, PEX10, PHACTR3, PITPNM2, PLCG2, PPARGC1B, PPP1R17, PPP1R1C, PRMT2, RGS3, RNF122, SAT1, SCUBE3, SGCB, SH3RF2, SLC27A6, SLC36A1, SLIT3, SMYD1, SORBS2, STEAP1B, STEAP3, SYNM, TBX20, TESC, TLL2, TMEM63B, TMEM65, TPM2, TRIQK, TRPC4, UPF2, VIPR2, XIRP2

Column: NIHMS1835045-supplement-Supp_table_12_16.xlsx-control_PVneg-Gene
Genes (8): COL6A2, GRXCR2, LAMC2, MTCH1, MYL6, PRELID2, SDK1, TLL2

Column: NIHMS1835045-supplement-Supp_table_12_16.xlsx-control_RBM20-Gene
Genes (124): ACAT1, ADAM23, ADAMTS15, ADGRE5, ADRB1, AQP7, ASB10, ATP2B4, B3GALT2, B4GALNT3, BMP7, C2orf68, C6orf136, CA14, CCDC97, CDH13, CEP85L, CERS4, CHDH, CHL1, CHRDL2, COMTD1, COQ5, CORIN, CORO6, CPNE4, CRACR2B, CTSO, DAPK1, DHRS7C, DMAC2, EFEMP1, EHD4, EXPH5, FAM81A, FER1L6, FGF12, FSD2, G0S2, GALE, GALNTL6, GJA1, GJA3, GMEB1, GNAI3, GPC6, GRXCR2, GSS, GSTK1, HEATR5B, HRH2, IDH2, IL17RB, ISOC1, KCNJ5, KLHL32, KLHL7, KLHL9, LHFPL6, LPAR5, LPCAT4, LRP1, LRRTM4, MAN1C1, MAP2K6, MARCHF11, MCOLN3, MID1IP1, MRPS18B, MTA1, MTUS2, NETO2, NFE2L3, NFU1, NFXL1, NHS, NKAPL, NRP1, NTRK3, PCDHB15, PDE4B, PFKFB3, PITPNM2, PKNOX2, PKP4, PLN, PLPP7, POLM, PPP1R12B, PPP1R13L, PPP1R1A, PPP1R1C, PRELID2, PTCH2, RALA, RALYL, RNF125, S1PR3, SAMD5, SBK1, SCUBE3, SEC14L5, SH3KBP1, SH3RF2, SIRT4, SLC35F1, SLIT2, SMCO1, SMYD1, SPHKAP, STAT3, STEAP2, STRIP2, STXBP6, TBX20, TLL2, TLN2, TMEM220, TMEM267, TMEM65, TNFRSF1A, TRPC4, VIPR2, ZMAT4

Column: NIHMS1835045-supplement-Supp_table_12_16.xlsx-control_TTN-Gene
Genes (141): ADAM23, ADAMTS1, ADAMTS15, ADAMTS20, ADGRE5, ADH1B, AP1S2, APOD, ARHGAP22, ATP2B4, B3GALT2, BCL11A, BHLHE40, BMP7, C2orf68, CA14, CCBE1, CCDC179, CCL2, CDH6, CEP85L, CES2, CHDH, CHRDL2, CNTN5, COL6A2, CORIN, COXFA4L2, CRIP2, CXADR, DCN, DGKI, DIAPH3, DNAH11, DNAH3, EDA, EFEMP1, EHD4, EML1, ENPEP, ETV6, FAM43A, FBLN2, FBN1, FBXW8, FER1L6, FHL3, FOS, G0S2, GAS2, GMEB1, GRID1, GRIK1, GRK5, GRXCR2, HAND2, HEATR5B, HRH2, HTR4, IDH1, IDH2, IGFBP4, ISOC1, JAG1, KAZN, KNG1, LAMC2, LDHA, LMNA, LPCAT4, LRP1, LRRTM4, MAN1C1, MCHR2, MCTP2, MEIS1, MGST1, MID1IP1, MOG, MTA1, MTSS1, MYL6, MYO1E, NHS, NKX2-5, NR4A3, NRP1, NTM, NUDT4, PCOLCE, PDE1C, PDE4B, PDGFRB, PFKFB3, PFKM, PHACTR3, PITPNM2, PLA2G2A, PPARGC1B, PPP1R12B, PPP1R17, PPP1R1C, PRELID2, PRMT2, PTMA, PYGL, QRFPR, RASSF3, RBFOX1, RGS6, RNF122, RTL8C, SCART1, SCN9A, SCUBE3, SEC14L5, SEMA3A, SH3RF2, SHARPIN, SLC27A6, SLC35F1, SLIT2, SOCS3, SORBS2, SPHKAP, STAT3, STEAP1B, SYNM, SYT2, TAS1R1, TBX20, TEAD2, TESC, TIMP1, TLL2, TLN2, TMEM63B, TMEM65, TRPC4, USP39, VAT1L

Column: NIHMS1835045-supplement-Supp_table_7.xlsx-LMNA_control-Gene
Caption: differentially expressed genes (DEGs) in disease connoted increased stress (for example, NPPB) and apoptosis (**Tables S7**)
Genes (886): AARS2, ABAT, ABCC8, ABCG2, ABHD17A, ABHD2, ABTB2, ABTB3, ACADL, ACE2, ACOX3, ACSL4, ACSM5, ACSM6, ACSS3, ADAM22, ADAMTS13, ADCY10, ADGRE3, ADGRG7, ADGRL3, ADH4, AEN, AGPAT5, AHCY, AIG1, AKAP11, AKT1, AKTIP, ALAD, ALCAM, ALDH1A2, ALDH1L1, ALDH6A1, ALDOB, ALG13, ALKAL2, ALPL, AMPH, ANK3, ANKRA2, ANKRD31, ANKRD33B, ANKRD42, ANKRD45, ANKRD50, ANTXR1, ANTXR2, AP4B1, APBA1, APBB2, APBB3, APPL2, ARFGEF3, ARGLU1, ARHGAP1, ARHGAP24, ARHGAP26, ARHGAP42, ARHGDIG, ARL13B, ARNT2, ARRDC2, ARRDC3, ARRDC4, ARSJ, ASCC3, ASNS, ASPG, ASPM, ATAD2, ATG2B, ATG4A, ATOH8, ATOSA, ATP10D, ATP1B4, ATP2C1, ATP6V1B2, ATP7B, ATP8B1, ATP8B2, ATRNL1, ATXN7L1, AXIN2, B3GALNT2, B3GALT5, BACH1, BACH2, BAIAP2, BCL2, BCL2L1, BDH2, BEND6, BHMT2, BICC1, BICD1, BLMH, BLTP2, BMP8A, BMPR1B, BRD8, BRINP1, BRSK1, BTBD8, C10orf67, C12orf56, C14orf132, C19orf44, C1QTNF7, C1orf162, C1orf198, C1orf21, C1orf226, C21orf91, C4BPA, C5AR1, C5orf46, C5orf47, C6, C6orf62, C8orf88, CA2, CA8, CACNA1B, CACNA2D1, CACTIN, CALB1, CALD1, CAMK2B, CAMLG, CAPN9, CASD1, CASP8, CASQ2, CAST, CBFB, CC2D2A, CCDC181, CCDC24, CCDC6, CCDC93, CCND1, CCSAP, CD160, CD226, CDC14A, CDKL5, CDKN1A, CENPA, CEP120, CEP126, CEP350, CEP43, CERS6, CFAP221, CFAP58, CFAP61, CFAP70, CHD1L, CHIC2, CHODL, CHST10, CHST3, CHSY3, CIP2A, CLEC16A, CLEC4A, CLHC1, CLSTN2, CLTCL1, CNGB1, CNKSR3, CNTRL, COBL, COL12A1, COL16A1, COL23A1, COL7A1, COL9A1, COTL1, COX10, CPEB4, CPED1, CPNE8, CRACR2A, CRAMP1, CRB1, CREB5, CRIM1, CRTC2, CRY1, CSGALNACT2, CTDP1, CTNNAL1, CUX2, CYLD, CYP2J2, DAAM2, DAZAP1, DBF4, DCBLD2, DCTN5, DDB2, DDR1, DDR2, DDX60, DGKG, DHFR, DHRS11, DHRS3, DHX15, DIAPH1, DIP2B, DIPK1B, DIPK1C, DIPK2A, DIXDC1, DLG5, DLGAP1, DNAAF11, DNAH1, DNAI3, DOCK1, DOCK4, DOCK5, DPYSL2, DPYSL3, DUSP10, DUSP15, DYNC1I1, DYNC2LI1, DYNLL2, DZIP1, DZIP3, ECE1, ECHDC3, EDA2R, EDEM1, EDNRA, EEF1A1, EEF1A2, EFNA5, EFR3A, EGLN3, EIF2AK3, ELK1, ELP1, EMC10, ENAH, ENAM, ENKD1, EPB41L4B, EPHA7, EPN1, ERCC4, ETV5, EXOC6, EXOC6B, EXT1, FAM120B, FAM161A, FAM169A, FAM184A, FAM186A, FAM194C, FAM227A, FAM241A, FAM47E-STBD1, FAT3, FAT4, FBRSL1, FBXO30, FDXR, FEM1C, FGD4, FGF2, FGF5, FGFR1OP2, FKBP5, FLACC1, FLG, FLI1, FLNB, FMN1, FMO4, FNDC3B, FNIP2, FNTB, FOXO1, FOXO3, FOXP2, FOXP4, FREM2, FRMD4B, FSTL3, FTCDNL1, FXR2, GABPB2, GABRB1, GADD45A, GALNT10, GALNT18, GAS7, GCNA, GEMIN8, GEN1, GFOD1, GLDN, GLRB, GLS, GLT8D2, GNB3, GOLGA6L10, GOLGA6L9, GOLGA7B, GOLGA8N, GOLGB1, GPCPD1, GPHN, GPR137C, GPR173, GPR176, GPR63, GPRASP1, GPSM1, GREB1L, GRIA3, GRK3, GSDMB, GSTO2, GTF2IRD1, GTF3C1, GTPBP2, GUF1, GULP1, GXYLT1, HAPLN3, HBA1, HBA2, HBB, HBEGF, HBP1, HCLS1, HDAC4, HDAC7, HEBP2, HEG1, HEPH, HERC5, HIPK2, HLF, HMGB2, HMGN1, HMGN2, HMGXB3, HNMT, HSPA2, HSPG2, HSPH1, HTRA1, HTRA4, HYAL4, IDS, IER5, IFFO2, IFT43, IFT54, IGF1R, IGSF10, IGSF11, IL31RA, ILDR2, IMPA1, INO80E, INSR, INTS1, INTS13, INTS2, INTS3, INTU, IP6K3, IPO11, IPO5, IQUB, IRAK3, IRF6, ITGA11, ITGB8, ITPR2, JAK1, JAK2, JARID2, JMJD4, JPT2, KATNAL2, KATNIP, KBTBD8, KCNAB2, KCNJ3, KCNJ4, KCNMB2, KCNMB4, KCTD8, KDM3A, KIAA0825, KIAA1217, KIAA1614, KIF13A, KIF20B, KIFAP3, KLF15, KLF9, KLHL2, KLHL3, KLHL36, KPNA4, KRABD3, LAMA3, LCA5, LDLRAD4, LEPR, LHX4, LIMA1, LIN7A, LMLN, LMO7, LMOD1, LMTK1, LPIN1, LRIG1, LRRC1, LRRC8A, LRRCC1, LRTM3, LSMEM1, LTBP1, LTC4S, LTN1, MADD, MAEL, MAFK, MAGI2, MAIP1, MAN1B1, MAN2A1, MAOA, MAP1B, MAP2, MAP3K3, MAP3K7, MAP3K7CL, MAP6, MAP9, MATN2, MB21D2, MBD6, MBNL1, MBOAT2, MCAM, MDM2, MED12L, MED14, MFAP3, MICAL2, MID1, MKNK2, MLYCD, MMP24OS, MNS1, MPP4, MRC1, MSH4, MSS51, MST1, MT-CO1, MT-CO3, MT-CYB, MT-ND4L, MT-ND5, MTCL1, MTM1, MTMR14, MTPN, MTURN, MTUS1, MXD4, MXRA7, MYEF2, MYH11, MYL4, MYLIP, MYLK, MYO18B, MYOZ1, MYOZ2, NAAA, NACA2, NAV2, NCAPD3, NCBP3, NCKIPSD, NCR3LG1, NEB, NEDD4L, NEDD9, NEK3, NEU3, NEURL1B, NFASC, NFE2L1, NFYA, NIBAN1, NID2, NNMT, NOC3L, NOM1, NOSTRIN, NOVA1, NPAS3, NPHP4, NPNT, NPPA, NPR2, NR2E3, NSDHL, NSG2, NTRK2, NUAK1, NUDT16, NUP210L, NUP62CL, OBSCN, ODC1, OGDHL, OGFRL1, OSBPL11, OSBPL6, OSER1, OSGIN2, OTULIN, OXCT1, P2RY12, P3H2, P3H3, PABPC4, PAFAH2, PAG1, PALLD, PALM2AKAP2, PANK1, PANX1, PAPLN, PAPPA, PARP8, PARVA, PCBP4, PCDH9, PCNT, PCNX3, PCSK5, PDCD1LG2, PDCD4, PDE3B, PDE7A, PDLIM1, PDZD2, PEBP4, PER2, PFKFB1, PFKFB4, PGAP2, PHF20L1, PHF21B, PHF3, PHLDA1, PHLDA3, PHYHD1, PI4K2A, PIGQ, PIK3IP1, PIK3R1, PIP4K2A, PITX3, PIWIL4, PKD2, PKNOX1, PLAGL2, PLCE1, PLCXD2, PLEKHM1, PLXNA1, PNCK, PNMT, PNPLA2, POLH, POLR1E, POLR2A, PPFIA4, PPM1B, PPM1E, PPM1L, PPP1CB, PPP1R36, PPP2CB, PPP2R1B, PPP2R2B, PREP, PRICKLE1, PRICKLE2, PRKCE, PRKCH, PRKD1, PRKG1, PRKG2, PROM1, PROS1, PRRC2A, PRTFDC1, PRUNE2, PSMD8, PSME4, PTCHD4, PTGFR, PTH1R, PTK2B, PTPN1, PTPN11, PTPN13, PTPN14, PTPN3, PTPRB, PTPRM, PWWP3B, QSOX1, QSOX2, RAB11FIP1, RAB11FIP2, RAB11FIP3, RAB31, RAB40A, RAD21, RAI2, RANBP17, RAP2A, RAPGEF3, RASAL2, RBL2, RBMS3, RBPMS, REEP1, RELL1, RERGL, RGS11, RHOBTB1, RIDA, RIMOC1, RMDN2, RND3, RNF146, RNF175, RNF217, ROCK2, RORA, RPGR, RPS6KA2, RRAS, RRAS2, RTN4, RYBP, SACS, SAMD12, SAMHD1, SAMTOR, SAXO1, SCGB3A2, SCN3B, SCRIB, SDSL, SEL1L, SEMA3D, SEMA3G, SEMA4A, SERPINB6, SESN3, SETBP1, SF3B1, SGCE, SGTB, SH3BGR, SH3RF3, SHC4, SHOC1, SHQ1, SHROOM3, SIRPA, SLA, SLAIN2, SLC15A4, SLC16A12, SLC16A9, SLC1A3, SLC22A5, SLC25A21, SLC25A27, SLC25A28, SLC25A29, SLC25A30, SLC25A48, SLC35G1, SLC38A6, SLC39A8, SLC43A2, SLC4A7, SLC66A2, SLC6A1, SLC6A12, SLC6A13, SLC6A6, SLC7A2, SLC7A8, SLC9B1, SLCO1C1, SLITRK4, SLK, SLX4IP, SMAD1, SMAD4, SMC6, SMCR8, SMOC2, SNAP47, SNAPC4, SNCA, SNRK, SNTA1, SOCS1, SOCS2, SORT1, SOS2, SPATA6L, SPDYA, SPEF2, SPINK1, SPINK13, SPINK9, SPMIP2, SPOCK1, SPRED1, SPRED2, SRCIN1, SRGAP3, ST6GALNAC4, STAT4, STK36, STRADA, SVIL, SYNE2, SYNE3, SYT11, SYT16, SYTL2, TAB3, TACC1, TACC3, TADA2B, TAF5L, TANC2, TBC1D1, TBC1D8, TBC1D9, TBCC, TBCE, TBPL1, TECTA, TENM3, TG, TGFB2, TGFB3, TGFBRAP1, THNSL2, TINAG, TK2, TMCC3, TMEM232, TMEM236, TMEM268, TMEM71, TMEM8B, TMTC1, TMX4, TNFRSF10B, TP53BP2, TPM3, TPP2, TPST1, TRAF1, TRIM38, TRIM59, TRNP1, TRPC1, TRUB1, TSC22D2, TSC22D3, TSPYL2, TTC21A, TTC23L, TTC39C, TTC8, TTLL7, TUB, TUBE1, TUFT1, TXLNB, UACA, UBALD2, UBR4, UCHL1, ULK1, UNC80, UPF1, UPP1, UPP2, URB1, USP19, USP25, USP38, USP53, USP6NL, UST, UTP14C, UTP15, VCL, VPS41, VSTM2L, WASHC2A, WASL, WDR35, WDR91, WEE1, WIPF3, WNT9A, XPC, XPO1, XPR1, YBX3, YPEL1, YWHAG, ZBTB16, ZCCHC9, ZDHHC14, ZDHHC21, ZFAND5, ZFHX4, ZKSCAN3, ZMAT1, ZMAT3, ZMIZ1, ZNF106, ZNF117, ZNF189, ZNF208, ZNF214, ZNF358, ZNF385D, ZNF407, ZNF423, ZNF441, ZNF442, ZNF496, ZNF516, ZNF528, ZNF561, ZNF597, ZNF667, ZNF678, ZNF727, ZNF736, ZNF821, ZNF827, ZNF844, ZRANB1, ZSCAN20, ZSCAN30, ZSCAN5A, ZSWIM6

Column: NIHMS1835045-supplement-Supp_table_7.xlsx-PKP2_control-Gene
Caption: differentially expressed genes (DEGs) in disease connoted increased stress (for example, NPPB) and apoptosis (**Tables S7**)
Genes (449): ABAT, ABCA8, ABCG2, ACADL, ACSS1, ACSS3, ADAM22, ADAMTS13, ADO, AKTIP, ALDH6A1, AMPH, ANKRA2, ANKRD33B, ANKRD45, ANTXR2, APBB3, APPL2, ARHGAP10, ARHGAP24, ARHGAP26, ARHGAP42, ARHGDIG, ARL13B, ARMH3, ARRDC3, ARSJ, ASIP, ATAD2, ATG2B, ATOSA, ATP1B4, ATP2C1, ATPSCKMT, ATRNL1, BAIAP2, BBOF1, BCL2, BICC1, BRCA1, BRD8, BROX, BTBD8, C11orf65, C12orf56, C14orf132, C1orf21, C4BPA, C5orf34, C5orf46, C6, CA8, CASD1, CAST, CAT, CBFB, CBLB, CC2D2A, CCDC28A, CCDC6, CCDC93, CDK19, CDKL5, CENPA, CEP192, CEP350, CEP43, CEP44, CERS6, CFAP70, CFLAR, CNST, CNTRL, COL23A1, COL9A1, COPS7B, COTL1, COX10, CPEB4, CPED1, CPNE8, CRACR2A, CRB1, CREBRF, CRIM1, CRK, CYP3A5, DAAM2, DDX60, DEPTOR, DERA, DERL3, DGKG, DHRS3, DHX15, DHX40, DIAPH1, DIP2B, DIXDC1, DMAC2L, DNAI7, DOCK5, DPYSL2, DYRK1A, DZIP1, ECHDC3, EDA2R, EDNRA, EFCAB6, EFR3A, EIF4EBP2, ELP1, ENAH, EPB41L4B, EPHA7, ERAP1, ERCC4, ERI2, ERN1, EXOC6, EXT1, FAM111A, FAM13C, FAM161A, FAM186A, FAM204A, FAM221A, FAM227B, FAM47E-STBD1, FAXDC2, FBXO42, FERRY3, FGD4, FKBP5, FLACC1, FLVCR2, FMO4, FMR1, FNDC3B, FNIP2, FOXO1, FOXO3, FRMD7, FRRS1L, GABPA, GABRB1, GALNT17, GBF1, GEN1, GIGYF1, GLDN, GLRB, GLT8D2, GNA13, GPCPD1, GPHN, GPR137C, GPR173, GREB1, GRK3, GXYLT1, HACE1, HACL1, HBA1, HBA2, HBB, HBP1, HDAC4, HEG1, HEPH, HIC2, HLF, HMGN1, HMGN2, HYAL4, IFT74, IGF2R, IGSF11, IL31RA, INO80E, INSR, INTS2, IP6K3, IPO11, IQSEC2, IQUB, IRF6, ITPR2, JAK1, JAK2, JARID2, KANK1, KCNAB2, KCNT2, KCTD18, KCTD3, KDM3A, KEL, KIAA0825, KIAA1217, KLF15, KLF9, KLHL36, KRABD3, LAMA3, LDLRAD4, LEPR, LIN7A, LMO7, LMOD1, LPIN1, LRIG1, LRRC19, LRRCC1, LRRIQ3, LTBP1, MADD, MAIP1, MAOA, MAP2, MAP3K3, MAP3K5, MAP3K7CL, MAP6, MBNL1, MBNL3, MBOAT2, MCMDC2, MED12L, MED23, MED30, MFAP3, MGAT5, MKLN1, MKNK2, MLF1, MORN2, MPP4, MRO, MRPS23, MRTFB, MSH4, MTFR1, MTM1, MTMR14, MTURN, MTUS1, MXI1, MYLIP, MYOZ2, NAAA, NCBP3, NCOA2, NEDD4L, NEURL1B, NFE2L1, NFKBIA, NID2, NME5, NPAT, NSL1, NSUN2, OGT, OSBPL11, OSBPL1A, OSBPL6, OSER1, OSGEPL1, P4HA1, PALM2AKAP2, PAPLN, PARD3B, PARVA, PCSK5, PDCD4, PDE7A, PDGFRL, PDLIM1, PDZD2, PEBP4, PGAP2, PGBD2, PHF3, PHYHD1, PID1, PIK3IP1, PIK3R1, PIP4P2, PKD2, PLCE1, PLCZ1, PLD1, PM20D2, PNMT, PPM1B, PPM1L, PPP2CB, PREP, PREX2, PRKCE, PRKD1, PROS1, PRXL2A, PSD3, PSMD8, PTCH1, PTPN11, PTPN13, PTPN14, PTPRM, PWWP3B, RAD21, RAD51B, RAI2, RANBP17, RASAL2, RBL2, RERGL, RFNG, RGS11, RHOBTB1, RIDA, RIMOC1, RMDN2, RMND5A, RORA, RPGR, RPGRIP1L, RPS6KA2, RSRP1, RYBP, SAMHD1, SCGB3A2, SDSL, SEMA3E, SESN1, SH3RF3, SHC4, SHLD1, SHOC1, SHQ1, SLAIN2, SLC1A3, SLC25A30, SLC49A4, SLC4A7, SLC66A2, SLC7A8, SLITRK4, SLU7, SLX4IP, SMAD4, SMC6, SMOC2, SNAP47, SNCA, SNRK, SNX13, SOS1, SOS2, SOWAHC, SPEF2, SPINK1, SPMIP2, SPMIP6, SRCIN1, SRSF6, ST8SIA5, STARD13, STRBP, SULT1C4, SYN3, SYNE2, SYNE3, SYTL2, TAB3, TBC1D1, TBC1D14, TBC1D8, TCAP, TDRD9, TERF2, TFB2M, TFDP2, TG, TGFBR3, TMEM140, TMEM164, TMEM182, TMEM186, TMEM232, TMEM245, TMEM268, TMEM71, TMPRSS11A, TMTC1, TNRC6C, TOR1AIP1, TRIM23, TRPC1, TSC22D1, TTC27, TTC39C, TTLL7, TUB, TUBE1, TUSC1, TXLNB, TXNDC16, UBALD2, UBR4, UCP1, ULK1, UNC80, UPP2, URB1, USP25, USP31, USP53, UST, UTP23, VCL, VPS41, WASHC2A, WASHC2C, WDR35, WNT9A, XPO1, XPR1, YAF2, YBX3, YPEL3, YWHAG, ZBTB16, ZC2HC1A, ZDHHC14, ZMAT1, ZMIZ1, ZNF106, ZNF117, ZNF189, ZNF214, ZNF423, ZNF518A, ZNF578, ZNF678, ZNF827, ZRANB1, ZYG11B

Column: NIHMS1835045-supplement-Supp_table_7.xlsx-PVneg_control-Gene
Caption: differentially expressed genes (DEGs) in disease connoted increased stress (for example, NPPB) and apoptosis (**Tables S7**)
Genes (132): ACADL, ACSM5, ADGRL3, ALDH1A2, AMPH, ANKRD33B, ANKRD45, ANTXR2, APPL2, ARFGEF3, ARHGAP24, ARRDC3, ATOSA, ATP1B4, ATXN7L1, B3GALT5, BACH2, BCL2, BEND6, BICD1, C12orf56, C14orf132, C1QTNF7, C21orf91, C2orf76, C5orf34, C5orf46, CA8, CC2D2A, CD226, CENPA, CIP2A, DDX60, DIP2B, DPYSL2, EDA2R, EEF1A1, ENAH, EPHA7, ERC2, ERCC4, EXT1, FAM13C, FAM186A, FAM227A, FLACC1, FNDC3B, GABRB1, GALNT10, GALNT18, GEMIN8, GLRB, GPR137C, GPR173, GRIA3, GSDMB, HMGB1, HNMT, HSPA2, HTRA1, HYAL4, IGSF10, IL31RA, ILDR2, INPP5F, LEPR, LPCAT2, MAP2, MAP3K7CL, MED30, MFAP3, MSH4, MT-CO3, MT-CYB, MT-ND4L, MT-ND5, MTM1, MTURN, MYLK, NAAA, NCR3LG1, NFASC, NHLRC3, NLK, NSL1, P3H2, PHF21B, PHLDA1, PHYHIPL, PIP4P2, PLCE1, PLCXD2, PLCZ1, PPP2R2B, PRICKLE2, PRKG2, PTCHD4, RTN3, RYBP, SCGB3A2, SDSL, SGTB, SHC4, SHOC1, SLC35A5, SLITRK4, SNCA, SPATA6L, SPDYA, SPIN1, SPINK1, SPINK9, SPOCK1, SRCIN1, ST8SIA5, STAT4, SYTL2, THAP11, TPST1, TRPC1, UBALD2, UCHL1, UNC80, VTCN1, WDR44, WIPF3, XPR1, ZC2HC1A, ZDHHC14, ZNF518A, ZNF727, ZNF827
